Paper: PMC7053084
Gene lists read by software from the paper's tables and supplementary files (Rummagene). Names were converted to human gene symbols, whatever the organism studied; row order is not kept.

Column: 12881_2020_Article_978.nxml--Symbol
Caption: five patients with OA and three normal controls identified 1068 DEmRNAs (516 up-regulated and 55**2**)  Top 10 up- and down-regulated DEmRNAs between patients with OA and normal controlsTIMD4SLURP1PCSK1NITLN1NGEFCHODLIGLL5CSN1S1MMP7APLNIBSPCYTL1STC1IL6MMP12UNC5ATFPI2PLA2G7
Genes (18): APLN CHODL CSN1S1 CYTL1 IBSP IGLL5 IL6 ITLN1 MMP12 MMP7 NGEF PCSK1N PLA2G7 SLURP1 STC1 TFPI2 TIMD4 UNC5A
